Paper: PMC9044693 (part 1 of 3)
Gene lists read by software from the paper's tables and supplementary files (Rummagene). Names were converted to human gene symbols, whatever the organism studied; row order is not kept.

Column: mmc2.xlsx-Table_S2A-Table_S2A_Synthetic_lethal_SL_SDL_pairs_for_in_vitro_vero_cell_line_data
Caption: to support viral proliferation (list of SL/SDL pairs of each dataset are given in **Table S2**)  Table S2. List of synthetic lethal pairs in each of the transcriptomic dataset used in this study and the list of unified 454 SL/SDL partner genes, related to STAR Methods and Figure 1
Genes (74): ABCB11, ABHD3, ACTA1, ADCY10, ARHGAP30, BAMBI, C1S, CRABP1, CSRNP1, CTSC, CYP39A1, DHRS9, DLX2, DNAI3, DNAJC22, DUSP2, EPHA7, FABP4, FKBP7, FZD6, GPM6A, GPNMB, GSTM5, HERC6, ICAM1, IFIH1, IFIT1, IFIT3, IRAK2, ITIH5, KCNC4, KIF5C, KLHL35, LINGO1, LRRC17, MAMLD1, MCC, MLC1, MMAA, MMP10, MYOZ1, NCAM2, NFATC2, NFKBIA, NOSTRIN, NR1H4, NR1I2, P2RY11, PADI3, PDE4B, PDGFD, PDZD2, PER2, RIGI, RSAD2, SERPINA3, SLC13A1, SLC17A2, SLC22A12, SLC46A3, SLC5A11, SLCO5A1, SMAD9, SPC25, SPTLC3, STK32A, STOM, STX8, SYT10, TM4SF4, TMT1A, TSPAN8, VWCE, ZNF83

Column: mmc2.xlsx-Table_S2A-Unnamed_1
Genes (1071): A2M, AADACL2, AAGAB, AARS2, ABCC10, ABCF3, ABL2, ABTB1, ACAD9, ACHE, ACP2, ACSM3, ACTMAP, ADA, ADAMTS12, ADAMTSL4, ADAR, ADCY8, ADGRD1, ADISSP, ADRM1, AGK, AGPAT2, AHSG, AIF1, AIMP2, ALG10, ALG3, ALG8, ALKBH4, ANGPTL1, ANKRD13A, ANKRD13B, ANKRD52, ANLN, ANP32D, ANXA6, APBB1IP, APCS, APLP2, APOH, ARFGAP1, ARHGAP11B, ARHGAP30, ARHGAP39, ARNT, ART5, ARTN, ASB15, ASNS, ASPM, ATF7IP2, ATP13A2, ATP1B3, ATP5F1E, ATP5MF, ATP6AP1, ATP6V1C2, ATXN2L, AUP1, AURKA, AVP, B4GALT3, B4GALT4, BACH1, BAIAP2L1, BANF2, BARHL2, BATF2, BCL2L1, BCS1L, BICRAL, BIRC7, BLTP3B, BMP6, BMP7, BMS1, BNIP1, BRI3, BRMS1, BTF3, BTG4, BUB1, C1GALT1, C1orf35, C2, C2CD2, C2orf68, C4BPA, C4BPB, C5orf34, C7, C8orf76, CA3, CABLES2, CACNA2D4, CACNB1, CACNG5, CAMK2B, CAMKMT, CANT1, CAPG, CAPN2, CAPN8, CAPNS1, CAPS2, CARHSP1, CASP1, CASP4, CATSPER1, CBX3, CC2D1B, CCDC127, CCDC137, CCDC17, CCDC184, CCDC3, CCDC69, CCN5, CCND3, CCNE2, CCNJL, CCNK, CCNO, CD300C, CD300LB, CD300LF, CD48, CD55, CD59, CD5L, CD74, CD81, CD84, CD93, CDC25B, CDC45, CDCA3, CDCA7L, CDH24, CDH4, CEBPB, CENPL, CENPM, CENPO, CEP152, CEP250, CEP95, CFAP90, CFB, CGN, CHAC1, CHAF1B, CHCHD3, CHD5, CHMP4B, CHPF2, CHRND, CHST12, CIB4, CIDEC, CIITA, CINP, CIP2A, CLDN3, CLDN4, CLIC6, CLRN1, CLVS1, CMKLR1, CMSS1, CNPY1, CNPY2, CNTN2, CNTN4, COA6, COBL, COL12A1, COL14A1, COL1A2, COL5A2, COMMD10, COPG1, CORO1B, COX17, COX6C, CPM, CPNE1, CPQ, CPZ, CRADD, CRB1, CREG2, CRP, CSF1R, CSRP3, CST3, CT45A3, CT45A5, CTF1, CTHRC1, CTNNA2, CTNNBIP1, CTSA, CTSF, CTSS, CTTN, CXCR1, CYP11B2, CYP7B1, DACT1, DAGLB, DBF4, DBNL, DCDC2, DCST1, DCUN1D5, DDT, DDX27, DEDD, DEK, DENND3, DEPP1, DFFA, DGUOK, DHX37, DMAC2, DNAAF5, DNAJB11, DNAJC2, DNAJC5, DNMT3B, DNTTIP1, DOCK2, DOP1A, DPY30, DRD1, DROSHA, DSCC1, DTL, DTX2, DVL3, DYNLRB1, E2F1, E2F7, ECE2, ECT2, EDEM2, EDN1, EEF1D, EFNA5, EFNB2, EIF2AK1, EIF2B4, EIF2S2, EIF3B, EIF4E1B, EIF4G1, EIPR1, ELF5, ELMOD1, ELOVL1, ELP4, EME1, ENPP7, ENTPD7, ENTR1, EPO, EPS8L1, ERAL1, ERCC6L, ERGIC2, ERGIC3, ESPL1, ETS2, ETV3L, EVA1C, EVX1, EXO1, EXOSC2, EXOSC5, FAAP100, FABP1, FAF2, FAIM, FAM110A, FAM114A2, FAM162A, FAM163A, FAM20A, FAM3B, FAM89B, FANCE, FARSB, FASLG, FASTKD4, FBXL19, FBXO41, FCAMR, FCER1G, FCGR2B, FERD3L, FEZF1, FGD4, FGL2, FHL2, FIBCD1, FIBIN, FICD, FIRRM, FITM2, FLAD1, FLNC, FMO2, FMO4, FMOD, FOXH1, FOXI1, FOXK1, FOXM1, FSCN3, FTSJ3, FYB1, FZD6, GALK1, GALNT15, GALNTL5, GATA5, GATD3, GBX1, GDF2, GDF5, GDF6, GEMIN6, GEMIN7, GET4, GFRA4, GGCT, GGCX, GGH, GHR, GIGYF1, GINS1, GIT1, GJC3, GLE1, GLI4, GLIPR1L2, GLT1D1, GLT8D2, GLYAT, GMPS, GPR107, GPR139, GPR161, GPR37, GPR39, GPS1, GRB14, GRHL2, GRINA, GSAP, GSS, GTF2IRD1, GTF3C2, GTPBP2, GUCY2F, H1-1, H1-3, H1-4, HARS1, HAVCR2, HBEGF, HBP1, HBQ1, HBZ, HCFC1R1, HDGF, HEBP1, HGSNAT, HIP1, HJV, HK3, HLX, HM13, HMOX2, HNRNPAB, HNRNPF, HNRNPL, HOXA13, HOXA2, HOXB8, HOXB9, HPS5, HRH1, HRH3, HSD11B1, HSF1, HTRA2, HUNK, IFITM2, IFNAR1, IFRD1, IGF2, IGF2BP1, IGF2BP3, IGSF6, IL10RA, IL17C, IL17RE, IL20RB, IL5RA, IL6R, IMMT, IMP4, INO80B, INPPL1, INTS13, INTS15, IPO4, IQCB1, IQGAP3, IRF4, ITGAM, ITGAX, ITGB1BP1, JAML, JHY, KCMF1, KCNG1, KCNQ1, KIAA1191, KIF14, KIF20A, KIF23, KIF4B, KIRREL3, KLF10, KPTN, KRT75, KRT8, KRTCAP3, LAGE3, LBX1, LBX2, LCP2, LCT, LDAH, LGR6, LHB, LHX2, LIMK1, LIPH, LITAF, LMNB1, LMNB2, LMNTD1, LOXL3, LPCAT1, LRCH4, LRFN4, LRPPRC, LRR1, LRRC14B, LRRC15, LRRC52, LRRC59, LRRCC1, LRRIQ4, LRRN2, LRWD1, LSM10, LSM14B, LTBR, LY86, MAD1L1, MAFK, MAGI2, MAJIN, MANBAL, MAST2, MATN3, MBOAT7, MCL1, MCM10, MCM4, MCM8, MCRS1, MED24, MED27, MED8, MFAP3, MFSD2B, MGAT4B, MGMT, MIB2, MIX23, MIXL1, MMP11, MMP17, MMP8, MOSPD3, MPO, MR1, MRAP, MRC1, MRC2, MRGBP, MRPL14, MRPL24, MRPL32, MRPL53, MRPL9, MRPS10, MRPS15, MRPS17, MRPS18A, MRPS24, MRPS26, MRPS5, MRTFB, MS4A6E, MS4A7, MSL1, MSTO1, MTBP, MTG2, MTMR11, MTMR12, MTX2, MYBL2, MYC, MYL6B, MYO3A, NAA40, NAB2, NABP2, NANP, NANS, NAT9, NCAM2, NCAPD2, NCAPG2, NCAPH, NCF2, NCOA2, NCOA6, NDRG1, NDUFB2, NDUFB4, NECAB1, NECAB3, NES, NEURL2, NEUROG1, NGF, NHERF4, NKIRAS2, NNAT, NOL10, NOP58, NOPCHAP1, NPBWR2, NPC1L1, NPTX1, NPVF, NPY, NR1H2, NR5A1, NRIP1, NRM, NRN1, NRXN2, NSFL1C, NSMCE1, NSUN5, NT5C3A, NT5DC2, NTAN1, NTMT1, NUCLEOLIN, NUDT1, NUDT16, NUF2, NUP107, NUP155, NUP37, NUP85, NUS1, NXPE4, OBSCN, ODF1, ODF2, OGFR, OLA1, OLFML2B, OPRD1, OR11L1, OR14A16, OR1F1, OR2A12, OR2A5, OR2AK2, OR2B2, OR2H1, OR2L3, OR2L8, OR2M4, OR2T12, OR2T33, OR2T8, OR52N2, OR5C1, OR5K1, OR6F1, OR6K3, OR6K6, OR9A2, ORAI1, OSR2, OSTN, OTOL1, OTOR, OTP, OTUD1, OTULIN, OTULINL, P2RX6, P4HB, PACC1, PAFAH1B3, PAK1IP1, PANX1, PAPPA2, PARD6B, PARN, PARVB, PAX1, PAX3, PCBP1, PCDH7, PCDHB3, PCDHGA3, PCDHGA8, PCDHGB4, PCGF1, PCIF1, PCMTD2, PDAP1, PDE11A, PDE4DIP, PDE6H, PDGFD, PDIA2, PDIA6, PDILT, PDRG1, PEDS1, PEF1, PENK, PEX14, PEX2, PFN4, PGAP6, PGLYRP3, PHACTR3, PHF11, PHKA1, PHLDA2, PHLDB1, PIEZO1, PIGU, PIP4K2C, PKHD1L1, PLAAT1, PLCB3, PLEC, PLEK2, PLEKHB1, PLEKHF1, PLK1, PLOD3, PLSCR1, PLXNA3, PMEL, PMF1, PNPLA8, POLG2, POLQ, POP1, POP4, POR, POU6F1, PPARD, PPDPF, PPFIBP1, PPL, PPM1G, PPP1R16A, PPP1R17, PPP1R7, PPP1R9A, PRDM14, PRELID3A, PRG2, PRG4, PRIM2, PRKCSH, PROKR1, PROM2, PROP1, PRSS36, PSMC3IP, PSMD13, PSMD4, PSMD5, PSMD8, PSMG3, PTCD1, PTDSS1, PTGIS, PTK6, PTPN1, PTPN12, PTPRB, PTPRC, PUS3, PYCARD, PYGO2, PYROXD1, R3HDML, RACGAP1, RADIL, RALGAPB, RALY, RALYL, RANBP3L, RARS1, RASSF9, RAX, RBCK1, RBIS, RBMS1, RC3H2, RCAN1, RCSD1, RDH8, RDM1, RECQL4, REEP1, RELA, RFC4, RGS18, RGS19, RGS2, RGS4, RGS8, RHPN1, RIC3, RIMS4, RIOX2, RIPK2, RLBP1, RMI2, RNASEL, RNF10, RNF13, RNF24, RNF40, RNPEPL1, RPL28, RPL37, RPN1, RPN2, RPP25, RPP40, RPRD1B, RPS6KB2, RRP15, RSPO2, RSPO4, RTKN, RUMY4, RUSC1, RXFP3, S100A10, S100A11, S100A12, S100A14, S100A4, S100A6, SACK1D, SACK1H, SALL4, SAMD10, SAMD7, SAMD9, SAMHD1, SAMSN1, SAP130, SCN3B, SCNN1B, SCRIB, SDC2, SDC4, SDR9C7, SEC22A, SEL1L2, SELE, SELENOP, SELL, SELP, SEMA3E, SEMA4F, SERF2, SF3B4, SH2D1B, SH3BGR, SH3BGRL3, SH3TC2, SHARPIN, SHKBP1, SIAE, SINHCAF, SKA1, SKIDA1, SKP2, SLA, SLAMF8, SLC10A5, SLC11A1, SLC12A8, SLC15A3, SLC16A1, SLC16A3, SLC16A7, SLC17A9, SLC25A19, SLC25A25, SLC26A9, SLC33A2, SLC35B2, SLC35H1, SLC39A1, SLC39A12, SLC39A4, SLC52A2, SLC66A1, SLC6A14, SLC9C2, SLCO1B1, SLCO4A1, SLCO4C1, SLITRK2, SLPI, SMAGP, SMG5, SMG7, SMUG1, SMYD5, SNAI1, SNAP47, SNRPB, SNRPC, SNTA1, SNTB1, SNX10, SNX2, SNX8, SOCS1, SOX12, SOX14, SOX18, SOX5, SOX9, SP8, SPAG5, SPATA2, SPC25, SPDYC, SPI1, SPINT1, SPNS1, SRGAP2, SRL, SRPRB, SRRT, SSB, SSBP1, SSTR4, ST14, ST8SIA6, STAB2, STAU1, STIP1, STK31, STK35, STK39, STX1A, SWAP70, SWI5, SYBU, SYNC, SYNJ1, SYNPO, SYT11, SYT7, TAAR5, TAF1A, TAF6, TAGLN2, TANC2, TAPBPL, TBC1D2, TBCD, TBCE, TBR1, TCFL5, TEAD4, TECPR1, TES, TEX10, TFG, TFRC, TGIF2, TGM4, THAP4, THAP5, THBD, TIMCC, TIMD4, TIMELESS, TIMP4, TLCD1, TLR5, TLX2, TMED3, TMEM132A, TMEM14C, TMEM201, TMEM38B, TMEM39B, TMEM43, TMEM63B, TMEM67, TMEM71, TMEM97, TMPRSS11F, TMPRSS2, TMPRSS3, TMSB10, TMUB1, TMUB2, TNNT2, TNPO3, TNXB, TOMM34, TOMM40, TOMM5, TONSL, TOP1MT, TOPBP1, TOR1B, TP53I13, TP53TG5, TPD52L2, TPO, TPRKB, TPX2, TRAM1, TRHR, TRIB3, TRIM11, TRIM40, TRIM44, TRIM56, TRIM58, TRIP13, TRMT6, TRPC4AP, TRPV5, TSC22D2, TSG101, TSPAN18, TSPAN31, TTC33, TTC7A, TTI1, TTLL9, TTPAL, TTYH3, TUB, TULP3, TXN, TXNIP, U2SURP, UBAP2L, UBE2Q1, UBE2R2, UBE2V2, UBOX5, UBQLN4, UBQLNL, UBXN7, UCK1, UCK2, UCN, UGT3A1, ULBP2, UNC93B1, UNG, UPP1, URB2, USP2, USP25, UTP11, UTP18, UTS2B, VAV2, VAX1, VPS35L, VPS72, VSIG2, VTA1, VWA3A, VWA5A, WASL, WFDC2, WNT9A, XCL2, XRCC2, XXYLT1, XYLT2, YAE1, YBX1, YEATS2, YIPF3, YTHDF1, ZBTB2, ZBTB20, ZC3H10, ZFAND1, ZFPM2, ZG16, ZG16B, ZGPAT, ZMYND8, ZNF250, ZNF277, ZNF334, ZNF335, ZNF34, ZNF341, ZNF365, ZNF407, ZNF479, ZNF512B, ZNF513, ZNF517, ZNF530, ZNF544, ZNF579, ZNF622, ZNF695, ZNF697, ZNF707, ZNF746, ZNF800, ZNF804B, ZP3, ZPBP

Column: mmc2.xlsx-Table_S2B-Table_S2B_Synthetic_lethal_SL_SDL_pairs_for_in_vitro_human_A549_cell_line_data
Genes (70): ADARB1, ADCY5, ARHGAP30, ARHGAP33, ATG2B, BCAS1, COL4A1, COL6A1, CPA4, CPE, CPM, CSRNP1, DLL4, DNAH7, DOCK6, DYNLT2, ECHDC1, FGFBP1, FRS2, GPR107, GRHL1, HES7, HLF, HOOK2, ICAM1, ICAM5, JUNB, KRT15, KRT19, KRT4, LAMC3, LCOR, LHPP, LIPH, MICAL2, MVD, MYSM1, NES, NFKBIA, NTNG2, OXTR, PANX2, PARVB, PCF11, POLQ, PRSS12, PSG4, PSMD5, RASD1, SCEL, SLC12A9, SLC16A2, SLC26A6, SLC35D2, SPNS2, STK32B, TAGLN, TBC1D2B, TIMP2, TRIM45, TTBK2, TTLL7, VIL1, WNT9A, WRAP53, ZNF121, ZNF529, ZNF544, ZNF704, ZNF830

Column: mmc2.xlsx-Table_S2B-Unnamed_1
Genes (1824): AAAS, AADACL2, AARSD1, ABCA6, ABCA9, ABHD16B, ABHD8, ABI3, ACBD6, ACKR1, ACKR3, ACOT9, ACP4, ACP6, ACTR5, ADA, ADAM11, ADAMTS12, ADAMTS14, ADAMTS4, ADAMTS7, ADAMTSL4, ADAMTSL5, ADAR, ADCK2, ADCY2, ADCY5, ADGRG2, ADGRG4, ADISSP, ADPRH, ADRM1, ADTRP, AEBP1, AFF3, AGK, AGR2, AHNAK, AIDA, AIF1, AIP, AKIP1, ALKBH3, ALKBH5, AMZ2, ANAPC7, ANGPT1, ANGPT2, ANGPT4, ANKDD1A, ANKIB1, ANKRD13B, ANKRD34A, ANKRD35, ANKRD45, ANKRD54, ANLN, ANO6, ANP32A, ANP32B, ANXA2, AOC3, APC2, APOA1, APOA2, ARFIP1, ARFIP2, ARHGAP11A, ARHGAP39, ARHGAP6, ARHGEF1, ARHGEF11, ARID5A, ARID5B, ARMC10, ARMC6, ARMH3, ARSF, ART4, AS3MT, ASB15, ASB4, ASCL2, ASGR1, ASIC1, ASPHD1, ASPM, ASXL1, ATF4, ATF6, ATF7IP2, ATG9A, ATP1B3, ATP5MF, ATP5MG, ATP5PD, ATP5PF, AUP1, AVEN, AVPR1A, AXL, AZU1, B3GALNT2, B3GAT3, B4GALT5, B4GALT7, BAD, BAG3, BAIAP2L1, BAK1, BANF2, BANP, BAZ1B, BCAP29, BCCIP, BCL2L1, BCL6, BCL7C, BEGAIN, BHLHE23, BIRC5, BLM, BLOC1S5, BMP10, BMP6, BNC2, BNIPL, BORA, BPIFB4, BRMS1, BRPF3, BSG, BSX, BTBD17, BTBD2, BTBD6, BUB1, BUB1B, BZW2, C16orf89, C17orf67, C19orf12, C19orf38, C1GALT1, C1QB, C1QL4, C1QTNF8, C1R, C1S, C1orf105, C1orf116, C1orf162, C1orf174, C1orf52, C20orf96, C2CD2, C2CD4B, C2orf76, C3, C3orf22, C4BPA, C4BPB, C5orf34, C7orf25, C8orf76, C9orf78, CA5A, CABP4, CACNA1E, CACNA1F, CACNB1, CACNG7, CACNG8, CACYBP, CADM3, CALCB, CAMTA1, CAPN10, CAPN8, CAPN9, CAPNS1, CAPRIN2, CARD14, CARD16, CASP2, CASP4, CASS4, CAST, CAV1, CAVIN3, CAVIN4, CBFA2T3, CBFB, CBX2, CBX3, CC2D1B, CCDC102A, CCDC102B, CCDC106, CCDC127, CCDC18, CCDC28B, CCDC3, CCDC59, CCDC69, CCDC8, CCDC80, CCDC9B, CCHCR1, CCL13, CCL16, CCL2, CCL20, CCN5, CCNA2, CCND3, CCNDBP1, CCNE2, CCNF, CCR10, CD151, CD1C, CD1D, CD248, CD2BP2, CD300LB, CD79B, CD81, CD93, CDC25B, CDC37, CDC37L1, CDC42EP2, CDC42EP3, CDC42EP5, CDC45, CDC6, CDC7, CDCA7, CDCA7L, CDCP1, CDH18, CDH24, CDK2AP1, CDKN1C, CDKN3, CEACAM21, CEBPB, CENPE, CENPF, CENPH, CENPL, CENPM, CENPN, CENPP, CENPU, CEP128, CEP250, CEP43, CEP55, CEP57L1, CERS2, CERS5, CFAP69, CFAP77, CFD, CFDP1, CFHR2, CFHR5, CFP, CGN, CGNL1, CHAC1, CHAF1A, CHCHD2, CHCHD3, CHD7, CHFR, CHI3L2, CHKA, CHPF, CHPF2, CHRM2, CHRNA4, CHRNA5, CHST10, CHTF18, CHTOP, CIAPIN1, CIMAP1C, CIMAP1D, CIP2A, CITED2, CLCN2, CLDN22, CLDN4, CLDND2, CLEC18A, CLEC2B, CLEC4G, CLIC1, CLIP2, CLSTN2, CLTA, CMSS1, CNBD2, CNOT12, CNP, CNPY1, CNTN2, COA6, COBL, COL1A1, COL20A1, COL27A1, COL4A1, COL6A1, COL7A1, COL8A2, COL9A3, COMMD4, COMMD7, COMMD8, COMMD9, COMT, COPS7B, COPS8, COQ3, COX17, COX4I2, COX7A2, COX7B, CPAMD8, CPAP, CPNE1, CPNE3, CPXM1, CPZ, CRABP1, CRCP, CRELD2, CRISP1, CRISP2, CRISP3, CRX, CRYBA2, CSF3, CSMD2, CSPG4, CST3, CTCFL, CTHRC1, CTNNBL1, CTNND2, CTRC, CTSZ, CTTN, CWF19L1, CWH43, CXCL2, CYBA, CYP24A1, CYP27B1, CYP2W1, CYP3A5, CYP4X1, CYP7A1, DACT1, DACT3, DAP3, DBN1, DBNL, DBX1, DCAF4L2, DCAF6, DCHS1, DCST1, DDAH2, DDIT4, DDRGK1, DDT, DDTL, DDX20, DDX51, DECR1, DENND4B, DEPDC1, DEPDC1B, DEPP1, DES, DGCR8, DGKZ, DHRS13, DHX34, DIABLO, DIAPH3, DIRAS3, DKK4, DLGAP3, DLGAP5, DLX2, DLX4, DLX5, DLX6, DMAC2, DMD, DMRTA2, DMRTB1, DNAAF5, DNAJB6, DNAJC2, DNAJC21, DNMT3B, DNTT, DNTTIP1, DOC2A, DOK3, DONSON, DPCD, DPF1, DPP7, DTL, DTX1, DTX2, DUOXA1, DUOXA2, DUSP15, DUSP5, DVL1, DVL3, DYNLRB1, DYNLT5, E2F1, ECE1, ECE2, ECI2, ECT2, EDN1, EEF1E1, EFCAB14, EFHD2, EFR3A, EFR3B, EGLN2, EGR2, EIF1AD, EIF2AK1, EIF2AK2, EIF2B3, EIF3B, EIF4G1, EIF4H, ELAC2, ELANE, ELF5, ELOVL5, EMC9, EME1, EMILIN3, ENDOD1, ENGASE, ENTPD6, ENTR1, EPHB2, EPOR, EPPIN, EPRS1, EPS15, ERAL1, ERCC6L, EREG, ERF, ERI1, ESF1, ESRP1, EVA1C, EVC, EXO1, EYA1, EZH2, F13B, F2RL3, FADS1, FADS2, FAM124A, FAM13A, FAM161A, FAM162A, FAM163A, FAM234A, FAM241A, FAM53A, FANCA, FANCB, FANCC, FASLG, FASTKD4, FBXL19, FBXO10, FBXO32, FBXO40, FCER2, FCGR2A, FCGR3A, FCN1, FCRL6, FER1L6, FERD3L, FES, FFAR3, FGD1, FGD4, FGF10, FGF11, FGF2, FGF21, FGF7, FGFBP2, FGFR1, FHOD1, FIRRM, FITM1, FLAD1, FLNC, FMO4, FOXD3, FOXK2, FOXP4, FOXS1, FRG1, FSCN1, FSCN3, FSD1, FSHR, FTHL17, FTL, FZD2, GABPB1, GABRD, GADD45B, GAL, GALNS, GALNTL5, GATAD1, GBGT1, GBX1, GCFC2, GCM2, GDF11, GDF5, GGH, GGT6, GHRH, GHSR, GIGYF1, GIMAP1, GIMAP6, GINS3, GIT1, GJC1, GJC2, GLE1, GLI2, GLI3, GLIS1, GLMN, GLMP, GLRX2, GLT1D1, GMEB2, GNAS, GNG11, GNG4, GNG8, GNGT1, GNMT, GNPAT, GNS, GP9, GPAM, GPATCH4, GPR135, GPR137, GPR141, GPR146, GPR20, GPR3, GPR4, GPR50, GPR6, GPRC5A, GPS2, GPSM2, GPSM3, GRB7, GRHL2, GRIN2A, GRINA, GSAP, GSC, GSC2, GSTA2, GSTA3, GSTM5, GSTP1, GSX1, GSX2, GTF2E1, GYPC, GZF1, H1-4, H1-5, H6PD, HABP4, HADHA, HAND2, HAS1, HASPIN, HAT1, HAUS1, HAUS6, HAX1, HBQ1, HCK, HDAC7, HEATR1, HES3, HES7, HFE, HGF, HGSNAT, HHIPL1, HHIPL2, HIC2, HIVEP3, HJURP, HK3, HLTF, HLX, HM13, HMGB1, HMGB4, HMGN2, HMMR, HMOX2, HNF1A, HNRNPA2B1, HNRNPCL1, HNRNPDL, HNRNPH1, HNRNPH3, HNRNPL, HNRNPUL1, HOXA11, HOXA3, HOXA6, HOXB7, HOXB9, HOXC11, HOXC5, HOXC8, HOXC9, HPF1, HRH3, HSD3B7, HSPB1, HSPB2, HSPB7, HSPB8, HTATIP2, HTRA3, HYCC1, HYI, ICAM4, ICOSLG, IFNGR1, IFT20, IFT25, IGF2, IGF2BP3, IGFBPL1, IGSF9, IK, IKBIP, IL11, IL11RA, IL13RA1, IL15, IL16, IL17C, IL1R2, IL1RN, IL20RB, IL33R, IL4R, IL6, IL6R, IL7, ILDR1, ILF2, ILF3, ILKAP, IMPG2, ING1, INHA, INHBB, INMT, INPPL1, INSRR, INTS1, INTS3, INTS8, INVS, IQCE, IQGAP3, IQUB, IRAK1, IRX6, ISX, ITGA10, ITGB1BP2, ITGB3, ITGB8, ITLN1, ITPRIP, JAML, JHY, JMJD4, JUNB, KANK2, KANK4, KCNC4, KCNE4, KCNH4, KCNH5, KCNK15, KCNK6, KCNN4, KCNS1, KCNS3, KCTD11, KCTD12, KCTD13, KDM1A, KDM5C, KHDC4, KHDRBS1, KIAA1549, KIF14, KIF17, KIF18A, KIF20A, KIF22, KIF24, KIF2C, KIF4A, KIF7, KLC4, KLF10, KLF11, KLF16, KLHDC9, KLHL17, KLHL30, KLHL31, KMT5C, KNDC1, KPTN, KRABD3, KRI1, KRT19, KRT34, KRT78, KRT80, KRTCAP2, L1CAM, L3HYPDH, LAMB4, LAMTOR2, LAMTOR5, LATS2, LBX2, LEMD2, LGALS12, LGALS3, LHB, LHFPL5, LHX2, LHX8, LILRA1, LILRA2, LIMK1, LIN28B, LIN37, LIN9, LINGO1, LIPG, LIPH, LITAF, LMBR1L, LMF2, LMLN, LMNA, LMNB2, LMO1, LMO3, LMOD1, LMOD2, LMTK2, LOXL2, LPCAT1, LPCAT3, LRCH4, LRFN2, LRFN4, LRGUK, LRP10, LRR1, LRRC32, LRRC52, LRRC59, LRRC61, LSM10, LTBP2, LTBP4, LTV1, LUC7L, LUC7L2, LURAP1, LYVE1, LZTS1, MACC1, MAD1L1, MAFF, MAGEB1, MALL, MANBAL, MANEA, MAP3K10, MAP3K6, MAP6D1, MAPK1IP1L, MAPK8IP1, MAPKAP1, MAPT, MARCO, MAST2, MAST4, MATN4, MAZ, MBD2, MBOAT7, MC3R, MCFD2, MCL1, MCM10, MCRS1, MCUR1, MDFI, MDGA1, MED19, MED22, MED24, MED25, MED27, MED8, MEDAG, MEF2B, MEGF6, MELK, MEN1, MEST, METRN, METTL13, METTL22, METTL24, METTL2B, METTL8, MEX3B, MFF, MFSD12, MFSD2B, MGAT4B, MGAT5B, MGST1, MGST3, MIB2, MICALL1, MIER2, MINDY4, MIOS, MIX23, MIXL1, MKKS, MLLT1, MMD2, MMP17, MMP23B, MMP8, MMP9, MMRN1, MOCOS, MORC1, MORN4, MOS, MPHOSPH6, MPL, MPO, MRGBP, MRGPRF, MRPL10, MRPL12, MRPL14, MRPL16, MRPL18, MRPL23, MRPL24, MRPL27, MRPL37, MRPL39, MRPL44, MRPL45, MRPL48, MRPL9, MRPS10, MRPS22, MRPS23, MRPS26, MRPS34, MRPS5, MRPS9, MRTFA, MSTO1, MSX1, MTA2, MTBP, MTCH2, MTCL2, MTDH, MTERF3, MTFR2, MUTYH, MVP, MYBL2, MYL10, MYLK2, MYOCD, MYOD1, MYOZ3, NAGPA, NANP, NAPA, NAT14, NBPF15, NCAPG, NCAPH, NCAPH2, NCF2, NCLN, NCOA2, NDC80, NDN, NDUFA10, NDUFA6, NDUFAF2, NDUFAF4, NDUFB10, NDUFS5, NECAB2, NECAB3, NEIL3, NELFCD, NES, NEURL2, NEURL4, NFE2, NFKBIB, NFX1, NGF, NGFR, NHLH1, NINJ2, NINL, NKAIN3, NKIRAS2, NLRP12, NLRP2, NLRP3, NOL4, NOL7, NOL8, NOM1, NOPCHAP1, NOTCH1, NPBWR1, NPBWR2, NPHS1, NPHS2, NPPC, NPR2, NPTX2, NPVF, NR1I2, NR1I3, NR4A3, NR5A1, NRBP2, NRM, NRSN2, NRXN2, NSD2, NSMCE1, NSUN5, NT5C1B, NT5C3A, NTAN1, NUCB1, NUCLEOLIN, NUDT16, NUMBL, NUP155, NUP205, NUP37, NUP85, NXF3, NXPE3, NXT1, OC90, ODF2, ODR4, OIP5, OLFML2B, OOEP, OPN5, OPTC, OR10J5, OR10R2, OR13H1, OR14A16, OR14I1, OR2A7, OR2AE1, OR2AK2, OR2B11, OR2G2, OR2G3, OR2L2, OR2L3, OR2L8, OR2M4, OR2S2, OR2T10, OR2T11, OR2T2, OR2T35, OR2W3, OR3A3, OR51E1, OR6K6, OR6V1, OR8B3, OR9A2, ORAI1, ORC1, ORC6, OSBPL11, OSBPL7, OSR2, OSTN, OTOF, OTOL1, OTOS, OTUB1, OTULIN, OVCH2, OXA1L, P2RX1, P3H1, P3H2, P4HA2, PAAF1, PACC1, PACSIN1, PACSIN3, PADI4, PAF1, PAFAH1B3, PAIP2, PAK1IP1, PAK5, PANX2, PAPPA2, PAQR9, PARD6B, PARD6G, PARN, PARP12, PARVB, PAX4, PBK, PCBP1, PCDHA13, PCDHGA10, PCDHGA11, PCDHGA12, PCDHGA2, PCDHGA3, PCDHGA6, PCDHGA7, PCDHGA8, PCDHGB2, PCDHGB4, PCDHGB6, PCLAF, PCNX2, PCP4L1, PCYOX1L, PDCD2L, PDE2A, PDGFRB, PDK2, PDLIM5, PDLIM7, PDRG1, PDZD11, PEDS1, PER1, PEX14, PF4, PFN1, PGAP6, PGF, PGLYRP3, PGS1, PHACTR3, PHF14, PHF19, PHF20, PHF21A, PHKG1, PHLDA2, PHLDA3, PHOX2A, PHTF2, PI15, PIAS3, PIEZO1, PIGF, PIGT, PIGU, PIGV, PIH1D1, PIM1, PKHD1L1, PKIG, PKMYT1, PKNOX1, PLAAT1, PLAC8L1, PLAT, PLCG1, PLD2, PLEKHO2, PLOD3, PLP2, PLXNA3, PMP22, PNKP, PODN, POFUT1, POGLUT2, POLA2, POLD3, POLE2, POLQ, POLR3D, POMGNT1, POP5, POPDC3, POR, POT1, POU3F3, POU6F2, PPARD, PPFIA4, PPP1R17, PPP1R35, PPP1R8, PRAME, PRAMEF10, PRC1, PRDM13, PRDM2, PRDM6, PREB, PRG2, PRG4, PRICKLE3, PRICKLE4, PRLHR, PRLR, PRPF40B, PRR5, PRSS22, PRSS36, PRSS53, PRTFDC1, PRUNE2, PSD4, PSMG1, PSPN, PTBP1, PTCD1, PTCHD4, PTDSS1, PTDSS2, PTF1A, PTGDR, PTGDS, PTK6, PTOV1, PTPMT1, PTPN1, PTPN12, PTPRN, PTPRN2, PTRH1, PTTG1, PTX3, PUM3, PUS7, PYCR2, PYGO2, QSOX1, QSOX2, R3HDM1, RAB11FIP3, RAB3IP, RABAC1, RABGEF1, RAD9A, RADIL, RAG2, RALY, RANGRF, RAPGEFL1, RARRES1, RARRES2, RASGRP4, RASIP1, RASSF3, RBBP8NL, RBM12B, RBM19, RBM28, RBM39, RBMX, RBMXL2, RBP4, RCAN1, RCN1, RCOR2, RCSD1, RELA, RELL2, RELT, RENBP, RERE, REXO1, RFESD, RFLNB, RFXANK, RGR, RGS10, RGS16, RGS19, RGS2, RGS3, RGS4, RGS8, RHAG, RHBDF1, RIC8A, RILPL1, RIN3, RING1, RINT1, RIOX2, RIPK1, RIPK3, RIPOR2, RMI1, RNASE6, RNF10, RNF122, RNF151, RNF19A, RNF24, RNF25, RNF26, RNF32, RNFT2, RNH1, RNLS, RNPEP, RNPS1, ROBO3, ROBO4, ROPN1L, RPA2, RPA3, RPN1, RPP25, RPP30, RPRD1B, RPS19BP1, RPS6KA4, RPUSD1, RRAD, RRP15, RSL1D1, RSPH9, RSPO4, RTEL1, RTN4IP1, RTRAF, RUMY2, RWDD1, RYK, RYR2, S100A10, S100A11, S100A12, S100A13, S100A16, S100A2, S100A4, S100A6, S100A9, S1PR5, SAAL1, SACK1D, SACK1H, SACS, SAFB, SAFB2, SALL4, SAMD12, SAMD14, SAMD4A, SAP30BP, SARNP, SART1, SASS6, SBF1, SBK1, SCAMP3, SCML2, SCN4A, SCN7A, SCNN1B, SCNN1G, SCRG1, SCRIB, SCRT1, SCUBE3, SDC4, SDCBP, SDHC, SEC16B, SELE, SELENBP1, SELENOI, SELL, SELP, SENP3, SERBP1, SERPINB3, SERPINB4, SERPING1, SERTAD1, SETD1A, SEZ6L2, SFSWAP, SGCA, SH2D1B, SH2D3C, SH3BP5L, SH3GL1, SHARPIN, SHC3, SHCBP1, SHKBP1, SIGLEC11, SIK1, SIKE1, SIMC1, SINHCAF, SIPA1, SIRT7, SIVA1, SKA1, SKA2, SKA3, SKIL, SLAMF8, SLC10A3, SLC12A5, SLC13A4, SLC16A1, SLC17A2, SLC17A9, SLC19A1, SLC20A1, SLC22A1, SLC25A51, SLC25A52, SLC26A3, SLC26A5, SLC26A7, SLC26A9, SLC27A3, SLC29A1, SLC2A4RG, SLC33A2, SLC35B1, SLC35D2, SLC39A1, SLC39A13, SLC45A3, SLC4A2, SLC4A3, SLC5A6, SLC6A8, SLCO4A1, SLCO6A1, SLPI, SLX9, SMAGP, SMG5, SMIM20, SMN2, SMTNL2, SMUG1, SMYD2, SNAI1, SNAP25, SNAP47, SNAPC1, SNAPIN, SNCB, SNRPB, SNRPC, SNX10, SNX13, SNX27, SNX31, SNX8, SNX9, SOCS1, SOD3, SORBS1, SORCS1, SORCS2, SORT1, SOX12, SOX14, SOX18, SOX2, SOX3, SP7, SPATA21, SPATS2L, SPC25, SPDYE3, SPECC1, SPEF1, SPHK2, SPI1, SPNS1, SPO11, SPON2, SQLE, SREBF2, SRGAP1, SRGN, SRMS, SRPK1, SRPK2, SRRD, SRSF10, SRSF6, SSB, SSBP1, SSMEM1, SSNA1, SSR3, SSTR4, ST3GAL3, ST6GALNAC4, ST8SIA5, STAC3, STAMBP, STARD13, STARD3NL, STARD8, STAU1, STEAP4, STK35, STMN1, STMN4, STRA8, STS, STX1A, STX2, STX4, STX8, SULT1A3, SUN3, SURF6, SYBU, SYMPK, SYNC, SYNGR4, SYNPO, SYPL2, SYT12, SYTL4, SZRD1, TAAR5, TAAR6, TAAR8, TAF1A, TAF4, TAF6, TAF8, TAGLN2, TAL1, TAL2, TAMALIN, TAOK2, TARM1, TAS2R1, TAS2R39, TAS2R40, TAS2R41, TASP1, TBC1D7, TBCD, TBL2, TBX2, TBX20, TBXA2R, TBXT, TCAF1, TCAP, TCF15, TCF19, TCF3, TCFL5, TDRD5, TEAD3, TEAD4, TELO2, TESMIN, TEX10, TFAP2B, TFAP2D, TFAP4, TFB2M, TFDP3, TFG, TFRC, TGFBI, TGIF2, THAP3, THAP4, THAP8, THBD, THBS3, THOC5, THY1, TIE1, TIMCC, TIMELESS, TIMM29, TIPE3, TIPIN, TIPRL, TLK2, TLR3, TLR5, TMA16, TMCC2, TMED3, TMEFF1, TMEM109, TMEM120B, TMEM132A, TMEM14B, TMEM14C, TMEM154, TMEM174, TMEM177, TMEM184A, TMEM196, TMEM200B, TMEM208, TMEM209, TMEM214, TMEM230, TMEM234, TMEM242, TMEM243, TMEM256, TMEM60, TMEM63B, TMEM67, TMEM68, TMEM69, TMEM74B, TMEM86B, TMEM88, TMSB10, TMSB15A, TNC, TNFRSF14, TNFRSF1B, TNFRSF21, TNFSF4, TNK2, TNNT3, TNPO3, TOMM22, TOMM34, TOMM40L, TONSL, TOPBP1, TOR1AIP2, TOR2A, TOR3A, TP53TG5, TPD52, TPM2, TPM3, TPPP, TPX2, TRA2B, TRAF2, TRAF6, TRHR, TRIB3, TRIM11, TRIM42, TRIM58, TRIP6, TRMT6, TRPC4AP, TRPM2, TRPM8, TSC22D2, TSKS, TSLIG1, TSLIG2, TSLIG3A, TSNAXIP1, TSPAN13, TSPAN2, TSPEAR, TSPYL6, TTC4, TTC7A, TTI1, TTI2, TTK, TTL, TTLL7, TTLL9, TTYH2, TUFT1, TXNDC12, TXNIP, UBE2O, UBE3C, UBL4B, UBL7, UBN2, UBOX5, UBQLN4, UBXN1, UHRF1, ULK1, UNC119, UNCX, UPP1, UQCRH, UROS, USF2, USP19, UTP18, UTP23, UTP4, UTRN, VAPA, VAX1, VENTX, VGLL1, VIM, VKORC1, VKORC1L1, VMA12, VN1R2, VPS72, VRK2, VSIG2, VSIG4, VSIR, VSTM2B, WASF1, WASL, WBP1, WDR18, WDR33, WDR35, WDR4, WDR53, WDR62, WDR76, WEE1, WFIKKN1, WIZ, WNT11, WWP1, XKR7, XPO6, XRCC1, XRCC3, XRCC6, XXYLT1, XYLT2, YAE1, YBX1, YDJC, ZBTB35, ZBTB38, ZC3H18, ZC3H8, ZCCHC17, ZCCHC24, ZCCHC3, ZDHHC8, ZFP28, ZFPL1, ZG16B, ZGPAT, ZIC5, ZIM2, ZKSCAN5, ZMAT3, ZMIZ2, ZNF133, ZNF202, ZNF217, ZNF229, ZNF26, ZNF273, ZNF280A, ZNF280D, ZNF302, ZNF341, ZNF343, ZNF346, ZNF362, ZNF382, ZNF408, ZNF414, ZNF418, ZNF444, ZNF467, ZNF470, ZNF471, ZNF48, ZNF512B, ZNF517, ZNF526, ZNF527, ZNF530, ZNF534, ZNF572, ZNF582, ZNF584, ZNF607, ZNF608, ZNF623, ZNF628, ZNF629, ZNF638, ZNF667, ZNF668, ZNF680, ZNF688, ZNF695, ZNF7, ZNF704, ZNF707, ZNF71, ZNF716, ZNF74, ZNF746, ZNF771, ZNF775, ZNF777, ZNF800, ZNF804B, ZNF835, ZNF862, ZNHIT3, ZP4, ZSCAN10, ZSCAN12, ZSCAN18, ZSCAN21, ZSWIM1, ZYX

Column: mmc2.xlsx-Table_S2C-Table_S2C_Synthetic_lethal_SL_SDL_pairs_for_in_vivo_bulk_swab_data
Genes (83): A2ML1, ADAMDEC1, BCL2L14, BMX, CA4, CASS4, CBX5, CCR5, CD93, CEACAM7, CELSR3, CPE, CRISP3, CRNN, CSF3, CXCL13, CYP2A6, CYP7B1, DACH1, DDIT4L, DMBT1, DNAI4, DSC2, ECHDC3, EEF1A1, EIF4G2, FFAR2, FOLR1, FRMD3, GZMB, HEPHL1, HERC6, HSH2D, HSPB9, IFI27, IFI44L, IFIH1, IFIT1, IFIT3, IFIT5, IL1R2, KLK12, KLK13, KLK6, KRT39, LAG3, LILRB1, LILRB4, LPP, MAL, NDRG4, NTNG2, PAPSS2, PARP14, PARP9, PCDHB1, PCDHB16, PDE1A, PDE4B, PKHD1L1, PRF1, RASGRP3, RHCG, RIGI, RPL13A, RSAD2, RTP4, S100A12, S100A7, SCGB1A1, SCN4B, SERBP1, SH3BGRL, SLC16A7, SLC5A1, SPINK7, STAT1, TFEC, TMPRSS11B, TMPRSS11F, TNFSF10, TSPAN8, XAF1
